Gene lists read by software from the paper's tables and supplementary files (Rummagene). Names were converted to human gene symbols, whatever the organism studied; row order is not kept.

Genes (15): MMP1 MMP8 IL6R SP7 ALPL GAPDH TNFRSF11B RUNX2 TNFSF11 IL6 MMP13 COL3A1 BGLAP CSF1 IL1B
Column: 10103_2024_Article_4180.nxml-Table_3-Gene

Paper: PMC11442520
